Paper: PMC12345876
Source: Rummagene, which extracts columns of genes from supplementary tables. Genes are given as human symbols even where the study used another organism, and not in the table's order.

Column: main.nxml-Table_2-WNT
Genes (9): TMEM178A HSPA12A CLU GAS2L3 OTX2 EFNB3 PHF21B RTN1 PLA2R1

Column: main.nxml-Table_2-SSH
Genes (8): CD47 CLU HSPA12A EFNB3 GAS2L3 WFDC1 EIF4E2 TMEM178A

Column: main.nxml-Table_2-G3
Genes (9): CAMK2B SYT2 ZNF385D MICU3 CCNB1 PLD5 TLE4 DPYD ERMN

Column: main.nxml-Table_2-G4
Genes (9): ERMN CCNB1 CLU DPYD TLE4 ZNF385D CAMK2B MICU3 SYT2

Column: main.nxml-Table_2-Unnamed_4
Genes (10): CHRDL1 CHRM3 CENPU INPP5A FUT9 MEX3B RTN1 CALR SGPP2 ZDHHC2

Column: main.nxml-Table_2-Unnamed_5
Genes (10): KIAA0513 INPP5A CALR MEX3B CAMKK2 RTN1 FGF14 PRAG1 CENPU SYN2

Column: main.nxml-Table_2-Unnamed_6
Genes (9): DYNLT1 SYT2 TTLL5 CNTNAP1 CLDN11 CNR1 OTX2 ZCCHC24 NMNAT2

Column: main.nxml-Table_2-Unnamed_7
Genes (9): ERMN CLDN11 DYNLT1 RYR2 PLD5 SST CNR1 SYT2 OTX2

Column: main.nxml-Table_3-G3
Genes (11): GEN1 INPP5A CHRDL1 CENPU MEX3B ZDHHC2 SGPP2 CHRM3 RTN1 CALR FUT9

Column: main.nxml-Table_3-Unnamed_4
Genes (10): GEN1 NMNAT2 CNTNAP1 ZCCHC24 CNR1 SYT2 DYNLT1 CLDN11 TTLL5 OTX2

Column: main.nxml-Table_4-Gene
Genes (16): SGPP2 OTX2 CNR1 HSPA12A MICU3 EMX2 NMNAT2 TMEM178A UQCRC2 DYNLT1 PDLIM3 ZNF385D FUT9 SYT2 ZDHHC2 INPP5A

Column: main.nxml-Table_5-Gene; main.nxml-Table_6-Subgroup_Gene
Genes (11): CALR MICU3 CD274 UQCRC2 FUT9 OTX2 HSPA12A INPP5A ZNF385D SYT2 EMX2
